Gene lists read by software from the paper's tables and supplementary files (Rummagene). Names were converted to human gene symbols, whatever the organism studied; row order is not kept.

Genes (20): CDK1, CDK10, CDK11A, CDK11B, CDK12, CDK13, CDK15, CDK16, CDK17, CDK18, CDK19, CDK2, CDK20, CDK3, CDK4, CDK5, CDK6, CDK7, CDK8, CDK9
Column: bjc201235a.nxml--Unnamed_0
Caption: Gene expression profile identified 21 members of the CDK family. **Table 1**  Mean expression level of cyclin-dependent kinases in expression array (n=77)CDK1CDK2CDK3CDK4CDK5CDK6CDK7CDK8CDK9CDK10CDK11ACDK11BCDK12CDK13PFTK1 (CDK14)CDK15CDK16CDK17CDK18CDK19CDK20

Paper: PMC3305960
